Paper: PMC11470622
Gene lists read by software from the paper's tables and supplementary files (Rummagene). Names were converted to human gene symbols, whatever the organism studied; row order is not kept.

Column: 13287_2024_3983_MOESM1_ESM.pdf-0-Gene
Genes (34): JAK2, VEGFA, HMOX1, IGF1, GAPDH, A2M, PTEN, HLA-DRB1, IL6, NT5E, ADIPOQ, COL2A1, LPL, THY1, EGR1, CHAD, STC1, SLC27A1, OTOR, HGF, GCLM, TGFB1, FGF2, FABP4, LEP, KITLG, ALPL, COL10A1, PGF, IL10, IBSP, BGLAP, ITGAM, ANGPT1
